Paper: PMC10788036
Source: Rummagene, which extracts columns of genes from supplementary tables. Genes are given as human symbols even where the study used another organism, and not in the table's order.

Column: 12931_2024_Article_2678.nxml-Table_1-Family
Genes (16): TLR3, TLR5, TLR8, NOD2, TLR7, TLR2, NAIP, NLRP3, NLRP1, IFIH1, TLR6, FPR1, TLR9, TLR4, AIM2, NLRC4

Column: 12931_2024_Article_2678.nxml-Table_3-Target_genes
Genes (14): NLRP3, ATG7, PTEN, PAK4, CMPK2, JAK2, GGPS1, EZH2, SIRT1, SIRT7, SOCS5, HMGB1, TRAF6, MAPK9
